Paper: PMC5657623
Gene lists read by software from the paper's tables and supplementary files (Rummagene). Names were converted to human gene symbols, whatever the organism studied; row order is not kept.

Column: pone.0185961.s003.xls-sheet1-GeneID
Caption: 1,120 genes downregulated (|log2 (FC)|>1and FDR <0.05) in steers IMF compared with bulls IMF (**S3 Table**)  List of differentially expressed genes between steers and bulls.(XLS)  Click here for additional data file
Genes (1365): ABCA1, ABCA6, ABCA9, ABCC4, ABCG1, ABHD11, ABL2, ABO, ACACA, ACACB, ACAP1, ACP5, ACRBP, ACRV1, ACSBG1, ACSBG2, ACSL3, ACSL6, ACSS2, ACTC1, ACTL7A, ACTL7B, ACTL9, ACTN2, ACTRT2, ACVRL1, ADA, ADA2, ADAM12, ADAM8, ADAMTS16, ADAMTS17, ADAMTS5, ADAMTS8, ADAMTS9, ADCK1, ADCY4, ADCY5, ADCY8, ADD2, ADGRE1, ADGRG2, ADGRG5, ADGRL1, ADHFE1, ADORA3, AFAP1L2, AGAP2, AGPAT2, AIF1, AKAP1, AKAP3, AKAP4, AKNA, ALOX5, ALOX5AP, ALPK1, AMBN, AMIGO2, AMPD1, AMT, AMY2B, ANG, ANGPTL1, ANGPTL4, ANGPTL7, ANKRD1, ANKRD44, ANKRD6, ANLN, ANPEP, AOAH, AOC2, AOX1, APLN, APLNR, APOBEC2, APOBEC3B, APOBR, APOL6, AQP1, AQP3, ARAP2, ARHGAP22, ARHGAP25, ARHGAP26, ARHGAP27, ARHGAP30, ARHGAP44, ARHGAP45, ARHGAP9, ARHGDIB, ARHGDIG, ARHGEF5, ARID5A, ARL10, ARL4C, ARL4D, ARNT2, ARRB2, ARRDC5, ARSI, ART1, ASB11, ASF1B, ASGR2, ASPA, ASPM, ATF3, ATF5, ATG16L2, ATP12A, ATP2A3, ATP8A2, ATP8B4, AURKB, AURKC, AVIL, AVPR1A, AZGP1, B2M, B4GALT7, BACE2, BACH1, BAG2, BASP1, BATF, BATF2, BAX, BCAS1, BCL10, BCL2A1, BCL2L15, BDH1, BFSP1, BFSP2, BGLAP, BHLHE40, BIN2, BIRC5, BLNK, BMF, BMP5, BMP7, BMPER, BMPR1B, BNIP3, BOD1, BORA, BPI, BPIFA3, BSG, BTG2, BTK, BTN2A1, BUB1, BYSL, C1QA, C1QB, C1QC, C1QL3, C1QTNF1, C1QTNF3, C1QTNF6, C1RL, C3, C3AR1, C5AR1, CA10, CA11, CA14, CA3, CABYR, CACNA1D, CACNG4, CADM3, CADM4, CALHM6, CALR3, CAMK1D, CAMK2B, CARD14, CARD9, CARMIL2, CARNS1, CASP1, CASQ2, CASS4, CAV3, CAVIN4, CBY2, CCDC110, CCDC136, CCDC141, CCDC15, CCDC39, CCDC70, CCDC80, CCDC88B, CCDC88C, CCDC89, CCIN, CCL16, CCL2, CCL24, CCL5, CCNB1, CCNB2, CCNF, CCR1, CCR2, CCR4, CCR5, CCR7, CCRL2, CD14, CD164L2, CD180, CD1A, CD1E, CD2, CD209, CD22, CD226, CD244, CD27, CD274, CD300A, CD300E, CD37, CD38, CD3D, CD3E, CD3G, CD4, CD40, CD48, CD5, CD52, CD53, CD6, CD68, CD7, CD72, CD74, CD83, CD84, CD86, CD8A, CD8B, CD96, CDC20, CDC25B, CDCA8, CDH23, CDH8, CDK1, CDK18, CDK3, CDKN2B, CDKN2D, CEACAM1, CEACAM6, CENPF, CENPT, CENPW, CEP55, CETN1, CFB, CFI, CFP, CHAC1, CHD5, CHODL, CHRM3, CHRNA1, CHRND, CHST11, CHST13, CIDEA, CIITA, CILP2, CIMAP1D, CKAP2L, CKB, CKS2, CLDN15, CLEC12A, CLEC2D, CLEC4A, CLEC4E, CLEC4F, CLEC6A, CLEC7A, CLGN, CLK1, CLK4, CLSPN, CMKLR1, CMTM2, CNKSR1, CNTN1, CNTRL, COCH, COL10A1, COL11A1, COL11A2, COL15A1, COL21A1, COL22A1, COL2A1, COL3A1, COL4A5, COL4A6, COL5A1, COL6A1, COLGALT2, COLQ, COMP, COQ4, CORIN, CORO1A, CORO6, CORO7, COTL1, COX7C, COXFA4L2, CP, CPA3, CPE, CPM, CPQ, CPT1A, CPXM1, CPXM2, CRABP2, CRACR2A, CREB3L1, CRISP2, CRISPLD2, CRYAB, CRYBG2, CSF2RB, CSRP2, CSRP3, CST6, CST7, CTHRC1, CTPS1, CTSC, CTSS, CTSW, CTXN3, CUEDC1, CX3CR1, CXCL10, CXCL11, CXCL13, CXCL9, CXCR3, CXCR4, CXCR6, CYB561, CYB561D1, CYB5A, CYFIP2, CYGB, CYP17A1, CYP2B6, CYP2S1, CYP4B1, CYP4F3, CYRIB, CYTH4, CYTIP, DAPP1, DBI, DBNDD1, DCAKD, DCLK1, DDI1, DECR1, DEF6, DENND1C, DENND2B, DENND2D, DES, DFFB, DGAT2, DGKA, DHFR, DHRS4, DHRS7C, DHRS9, DISC1, DLGAP5, DLK2, DMBT1, DNAAF1, DNAH9, DNHD1, DOCK4, DOCK8, DOK2, DOLK, DRC1, DRD2, DRP2, DTX2, DTX3L, DUSP2, DUSP26, DUSP6, DUSP9, DYNC1I1, E2F8, ECHS1, EDNRA, EFEMP2, EGR3, ELOVL5, ELOVL6, EML4, EMP1, EMP2, ENTPD1, EPDR1, EPHB1, EPSTI1, ERAP1, ERN1, ESPL1, ETFBKMT, ETV1, EVI2A, EVI2B, EXOC3L2, EXTL1, EYA2, EZH2, F12, F13A1, F2, F5, FABP4, FABP5, FAIM2, FAM107B, FAM131B, FAM78A, FANCA, FASN, FAT3, FBLN7, FBN2, FBP2, FBXO42, FBXO45, FCER1G, FCGR1A, FCGR2C, FCGR3A, FCHO1, FCRL1, FDX2, FERMT3, FES, FGD2, FGD3, FGD4, FGF1, FGF16, FGR, FILIP1, FITM1, FKBP15, FLI1, FLRT3, FLT3, FNBP1, FNBP4, FNDC1, FNDC8, FOLR2, FOS, FOSB, FOXM1, FRMD4B, FSCN3, FST, FUT8, FUZ, FYB1, G6PD, GAB2, GABRB1, GABRE, GALNT15, GALNT3, GAPDHS, GAR1, GARIN1A, GARIN2, GARIN5A, GASK1B, GBP4, GBP5, GBP7, GCAT, GCLC, GDA, GDPD5, GFRA1, GFUS, GGCT, GGT5, GIMAP1, GIMAP4, GIMAP5, GIMAP6, GIMAP7, GIMAP8, GLI2, GLIPR1, GLYAT, GMFG, GMIP, GNA15, GNAL, GNLY, GPAM, GPC4, GPD1, GPR162, GPR171, GPR183, GPR35, GPR65, GPRC5D, GPT2, GRAMD1C, GRAP2, GRIA4, GRIN2D, GRIP2, GRK3, GRM8, GSDMD, GSDME, GSG1, GSS, GSTA2, GSTA3, GSTT1, GTF2H2, GTF3A, GTSF1, GUCY1A1, GZMA, GZMB, GZMH, GZMM, HABP4, HACD4, HAPLN3, HAVCR2, HBB, HBEGF, HCAR1, HCAR2, HCK, HCLS1, HCST, HDGFL1, HELB, HES1, HFE, HGF, HHATL, HHEX, HIF3A, HJURP, HK3, HLA-DMA, HLA-DMB, HLA-DOA, HLA-DQA1, HMCN2, HMGA1, HMGB4, HOGA1, HOXC5, HP, HPS3, HRC, HSD17B12, HSPA2, HSPB3, HSPB9, HSPBAP1, HTR2A, HTR7, HYOU1, ICOSLG, IDI1, IDO1, IFFO1, IFI16, IFI6, IFIH1, IFIT2, IFNAR1, IGFALS, IGFLR1, IGLL1, IGLON5, IGSF10, IGSF6, IKBKE, IKZF1, IKZF3, IL10RA, IL12RB1, IL18BP, IL18R1, IL1RN, IL21R, IL2RB, IL2RG, IL32, IL33, IL36R, IL6R, IL7R, INCENP, INHBB, INPP5D, INSIG1, IPCEF1, IQCF1, IQCK, IQGAP3, IRAG2, IRF1, IRF4, IRF5, IRF8, IRGC, IRX3, ISLR2, ITGA10, ITGA4, ITGA9, ITGAD, ITGAL, ITGB2, ITGB7, ITIH4, ITK, IVNS1ABP, IZUMO4, JAK3, JAML, JARID2, JCHAIN, JMJD7, JSRP1, JUN, KASH5, KCNA6, KCNAB2, KCNB1, KCNE3, KCNIP2, KCNK12, KCNK17, KCNK2, KCNK5, KCNQ5, KCNT1, KCTD8, KERA, KHDRBS3, KIF11, KIF15, KIF17, KIF18B, KIF1A, KIF20A, KIF22, KIF4A, KIFC1, KIT, KLF11, KLHL10, KLHL25, KLHL29, KLHL3, KLHL32, KLHL33, KLHL40, KLHL41, KLHL6, KLK1, KNTC1, KRABD2, KRABD3, KRT18, KRT19, KRT7, KRT8, KYNU, LAMP3, LAPTM5, LAT, LCA5L, LCK, LCP1, LCP2, LDLR, LELP1, LEMD1, LENG8, LGALS2, LGALS7, LGALS9, LHCGR, LIME1, LIN7A, LIPA, LIPG, LMNB1, LMO2, LMOD2, LMX1A, LOXL1, LPCAT2, LPIN1, LPL, LPXN, LRATD1, LRRC18, LRRC23, LRRC25, LRRC46, LRRC8B, LRRC8C, LRRN1, LSS, LST1, LY6E, LY86, LY9, LYL1, LYN, LYPD4, LYZ, MAB21L2, MAFB, MAGIX, MAP3K1, MAP3K14, MAP4K1, MAPK15, MARCKS, MASP1, MATK, MBNL3, MBP, MCAM, MCHR1, MEGF6, MERTK, MEST, MFAP4, MFSD2A, MILR1, MKI67, MME, MMP15, MMP19, MMP23B, MMP25, MMP3, MPEG1, MPP2, MPZ, MR1, MRGPRF, MS4A13, MS4A8, MSMO1, MSR1, MST1, MST1R, MSTN, MSTO1, MT1A, MTSS1, MUSTN1, MVD, MX2, MXD3, MYBPC1, MYCL, MYF5, MYH1, MYH3, MYH6, MYH7, MYL2, MYL3, MYL6B, MYO10, MYO1F, MYO1G, MYO7A, MYOM1, MYOM3, MYOT, MYOZ2, MZB1, NAAA, NAGLU, NAIP, NAPB, NAPSA, NAT14, NBEAL2, NCAPD2, NCAPH, NCF1, NCF2, NCF4, NCKAP1L, NCR3LG1, NDRG4, NECTIN1, NEMP2, NEURL1, NFAM1, NFATC2, NFE2L3, NFIA, NGEF, NIBAN1, NINJ2, NIPAL2, NKD2, NKG7, NLE1, NLRC4, NLRC5, NLRP1, NLRP12, NLRP3, NMNAT2, NMRK2, NNAT, NOBOX, NOD2, NOL6, NPAS2, NPL, NPM3, NPTX1, NRAP, NRIP2, NRK, NRP2, NRROS, NT5C1B, NTHL1, NTM, NTRK2, NUP210, NXPE3, NXPH3, NXPH4, OAF, OAS2, OASL, OAZ3, OBSCN, ODC1, ODF1, ODF4, OGT, OLFML3, OLR1, OOEP, OPRD1, OSBP2, OSM, OSR1, OSTN, OTUD1, OXCT1, P2RX1, P2RX6, P2RX7, P2RY11, P2RY12, P2RY13, P2RY6, P3H2, P3H4, P4HA2, PADI2, PAK1, PAPLN, PAPPA, PARP14, PARVG, PAX8, PCDHB14, PCDHGA10, PCED1B, PCK1, PCLAF, PCOLCE, PCYT1B, PCYT2, PDCD1LG2, PDE10A, PDE4C, PDE4D, PDE7B, PDK4, PEMT, PER2, PFKFB3, PGLYRP2, PGP, PGS1, PHLDA1, PHLDA2, PHYHIPL, PIGO, PIK3AP1, PIK3CD, PIK3CG, PIK3R5, PIK3R6, PILRA, PINX1, PIPOX, PKD2L1, PKNOX2, PLAAT1, PLAC8, PLAUR, PLCB2, PLD5, PLEK, PLEKHB1, PLEKHG4, PLK1, PLN, PLXDC1, PMF1, PMVK, PNO1, PODXL2, POSTN, PPIF, PPIL4, PPP1R36, PPP1R3B, PPP2R2B, PPP2R2C, PRAM1, PRDM16, PRDM6, PRF1, PRKACB, PRKCB, PRKCD, PRKCQ, PRKX, PRM1, PRMT5, PRND, PRPSAP1, PRR11, PRR5L, PRRG2, PRSS35, PRSS37, PRSS58, PRUNE2, PSD4, PSMB8, PSMB9, PSTK, PSTPIP1, PTAFR, PTGER1, PTGER4, PTPN6, PTPRC, PTPRE, PTPRO, PTPRQ, PTX3, PTX4, PVALB, PVRIG, PYCARD, PYCR1, PYROXD2, RAB20, RAB27B, RAB37, RAB3IP, RABGAP1L, RAC2, RAET1E, RAMP2, RAP1GAP, RAPSN, RARRES1, RASAL3, RASGEF1B, RASGRP1, RASGRP4, RASSF4, RBL1, RBM47, RBP1, RCAN2, RCSD1, REEP2, RETREG3, RGL1, RGR, RGS1, RGS10, RGS14, RGS18, RGS19, RGS2, RGS6, RGS7, RGS9, RHBDF2, RHOF, RHOH, RINL, RIPK3, RIPOR2, RNASE6, ROPN1, ROPN1L, ROR2, RPGRIP1, RPL3L, RPRM, RPS25, RPS26, RPS27L, RPS6KA1, RRAD, RRM2, RUBCN, RUNX1, RUNX2, RYR2, S100A1, S100A5, S100A8, S100A9, S1PR4, SAA2, SAMD9, SAMHD1, SAMSN1, SASH3, SAT1, SAXO4, SCAMP5, SCG5, SCML4, SCN4B, SCUBE1, SDS, SDSL, SECTM1, SELENOT, SELENOV, SELL, SELPLG, SEMA4A, SEMA4B, SEMA4D, SERINC2, SERPINB6, SFMBT2, SFRP2, SFRP4, SGIP1, SGK2, SGSM1, SH2D1B, SH2D2A, SH3BP1, SH3BP2, SH3GL3, SHANK1, SHCBP1, SHD, SHISA2, SHOX2, SHTN1, SIGLEC14, SIK1, SIRPB1, SIT1, SKAP1, SLA, SLA2, SLAMF1, SLAMF6, SLAMF7, SLAMF8, SLAMF9, SLC11A1, SLC15A3, SLC22A23, SLC25A1, SLC25A15, SLC27A1, SLC27A3, SLC2A1, SLC2A10, SLC35G2, SLC37A1, SLC37A2, SLC37A4, SLC45A3, SLC45A4, SLC46A1, SLC46A2, SLC4A4, SLC6A15, SLC6A2, SLC6A6, SLC6A7, SLC7A7, SLC7A8, SLCO2B1, SLITRK6, SMAP2, SMCP, SMS, SNAP91, SNCG, SNRNP25, SNX10, SNX20, SOCS1, SOCS3, SORT1, SOSTDC1, SP100, SPAG4, SPAG5, SPARC, SPATA18, SPATA3, SPEG, SPEM1, SPHKAP, SPI1, SPINK2, SPMAP2, SPN, SPOCK1, SPOCK2, SPON2, SPP1, SPPL2C, SQLE, SRD5A1, SRM, ST3GAL1, ST3GAL5, ST3GAL6, ST6GAL1, STAC3, STAP1, STEAP4, STIM2, STING1, STK10, STK11IP, STK17B, STK4, STMN2, STON2, STRA6, STX11, STXBP2, SULF2, SULT1C4, SUSD1, SUSD3, SYBU, SYDE2, SYK, SYNC, SYNGR2, SYNJ1, SYTL4, TACC3, TACR2, TACSTD2, TAF5, TAP1, TBC1D10C, TBC1D21, TBKBP1, TBX21, TBXAS1, TCAP, TCF19, TCF23, TCP11, TEC, TECPR1, TEKT1, TENM4, TF, TFEC, TGFB1, THBS1, THPO, THRSP, THSD7A, TIFA, TIMD4, TIPARP, TIPE2, TLR2, TLR5, TLR6, TLR7, TM6SF1, TMC6, TMC8, TMCO5A, TMEM106A, TMEM140, TMEM144, TMEM151A, TMEM156, TMEM158, TMEM236, TMEM33, TMEM35B, TMEM86A, TMEM98, TMT1A, TNC, TNFAIP2, TNFAIP3, TNFAIP6, TNFAIP8, TNFRSF10A, TNFRSF11A, TNFRSF11B, TNFRSF1B, TNFSF10, TNFSF13B, TNFSF8, TNMD, TNNT1, TNP1, TNRC6B, TOP2A, TOX, TPM2, TPM3, TPPP2, TPSAB1, TRAF3IP3, TRAIP, TRAPPC6A, TREM2, TREML2, TRERF1, TRIB1, TRIM31, TRIM34, TRIM5, TRMT61A, TROAP, TRPM2, TRPM6, TRPS1, TRPV2, TSKS, TSPAN32, TSPAN33, TTC12, TTC3, TTLL10, TTR, TTYH2, TUBA1A, TUBA1C, TUBA3E, TUBA4A, TUBB2A, TXLNB, TYROBP, UBASH3B, UBD, UBE2C, UBQLN3, UCP2, UHRF1, UNC119, UNC45B, UNC93B1, UPB1, USP18, USP50, UTP23, UTP4, UTS2R, VAMP2, VAV1, VAV3, VIPR1, VNN1, VNN2, VSIG10L, VSIG4, VSTM1, VWA2, WDFY4, WDR27, WDR62, WIPF3, WNT2, XAF1, XIRP2, XPNPEP2, YBX2, YOD1, ZAP70, ZBP1, ZBTB7C, ZC3H12D, ZEB2, ZMYND15, ZNF185, ZNF266, ZNF277, ZNF385A, ZNF446, ZNF613, ZNF618, ZP3

Column: pone.0185961.s003.xls-sheet1-Unnamed_8
Genes (1365): ABCA1, ABCA6, ABCA9, ABCC4, ABCG1, ABHD11, ABL2, ABO, ABRACL, ACACA, ACACB, ACAP1, ACP5, ACRBP, ACRV1, ACSBG1, ACSBG2, ACSL3, ACSL6, ACSS2, ACTC1, ACTL7A, ACTL7B, ACTL9, ACTN2, ACTRT2, ACVRL1, ADA, ADA2, ADAM12, ADAM8, ADAMTS16, ADAMTS17, ADAMTS5, ADAMTS8, ADAMTS9, ADCK1, ADCY4, ADCY5, ADCY8, ADD2, ADGRE1, ADGRG2, ADGRG5, ADGRL1, ADHFE1, ADORA3, AFAP1L2, AGAP2, AGPAT2, AIF1, AKAP1, AKAP3, AKAP4, AKNA, ALOX5, ALOX5AP, ALPK1, AMBN, AMIGO2, AMPD1, AMT, AMY2B, ANG, ANGPTL1, ANGPTL4, ANGPTL7, ANKRD1, ANKRD44, ANKRD6, ANLN, ANPEP, AOAH, AOC2, AOX1, APLN, APLNR, APOBEC2, APOBEC3B, APOBR, APOL6, AQP1, AQP3, ARAP2, ARHGAP22, ARHGAP25, ARHGAP26, ARHGAP27, ARHGAP30, ARHGAP44, ARHGAP45, ARHGAP9, ARHGDIB, ARHGDIG, ARHGEF5, ARID5A, ARL10, ARL4C, ARL4D, ARNT2, ARRB2, ARRDC5, ARSI, ART1, ASB11, ASF1B, ASGR2, ASPA, ASPM, ATF3, ATF5, ATG16L2, ATP12A, ATP2A3, ATP8A2, AURKB, AVIL, AVPR1A, AZGP1, B2M, B4GALT7, BACE2, BACH1, BAG2, BASP1, BATF, BATF2, BAX, BCAS1, BCL10, BCL2A1, BCL2L15, BDH1, BFSP1, BFSP2, BGLAP, BHLHE40, BIN2, BIRC5, BLNK, BMF, BMP5, BMP7, BMPER, BMPR1B, BNIP3, BOD1, BORA, BPI, BPIFA3, BSG, BTG2, BTK, BTN2A1, BUB1, BYSL, C1QA, C1QB, C1QC, C1QL3, C1QTNF1, C1QTNF3, C1QTNF6, C1RL, C3, C3AR1, C5AR1, CA10, CA11, CA14, CA3, CABYR, CACNA1D, CACNG4, CADM3, CADM4, CALHM6, CALR3, CAMK1D, CAMK2B, CARD14, CARD9, CARMIL2, CARNS1, CASP1, CASQ2, CASS4, CAV3, CAVIN4, CBY2, CCDC110, CCDC136, CCDC15, CCDC39, CCDC70, CCDC80, CCDC88B, CCDC88C, CCDC89, CCIN, CCL16, CCL2, CCL24, CCL5, CCNB1, CCNB2, CCNF, CCR1, CCR2, CCR4, CCR5, CCR7, CD14, CD164L2, CD180, CD1A, CD1E, CD2, CD209, CD22, CD226, CD244, CD27, CD274, CD300A, CD300E, CD37, CD38, CD3D, CD3E, CD3G, CD4, CD40, CD48, CD5, CD52, CD53, CD6, CD68, CD7, CD72, CD74, CD83, CD84, CD86, CD8A, CD8B, CD96, CDC20, CDC25B, CDCA8, CDH23, CDH8, CDK1, CDK18, CDK3, CDKN2B, CDKN2D, CEACAM1, CEACAM6, CENPF, CENPT, CENPW, CEP55, CETN1, CFB, CFI, CFP, CHAC1, CHD5, CHODL, CHRM3, CHRNA1, CHRND, CHST11, CHST13, CIDEA, CIITA, CILP2, CIMAP1D, CIMIP4, CKAP2L, CKB, CKS2, CLDN15, CLEC12A, CLEC2D, CLEC4A, CLEC4E, CLEC4F, CLEC6A, CLEC7A, CLGN, CLK1, CLK4, CLSPN, CMKLR1, CMSS1, CMTM2, CNTN1, CNTRL, COCH, COL10A1, COL11A1, COL11A2, COL15A1, COL21A1, COL22A1, COL2A1, COL3A1, COL4A5, COL4A6, COL5A1, COL6A1, COLGALT2, COLQ, COMP, COQ4, CORIN, CORO1A, CORO6, CORO7, COTL1, COX7C, COXFA4L2, CPA3, CPE, CPM, CPQ, CPT1A, CPXM1, CPXM2, CRABP2, CRACR2A, CREB3L1, CRISP2, CRISPLD2, CRYAB, CSF2RB, CSRP2, CSRP3, CST6, CST7, CTHRC1, CTPS1, CTSC, CTSS, CTSW, CTXN3, CUEDC1, CX3CR1, CXCL10, CXCL11, CXCL13, CXCL9, CXCR3, CXCR4, CXCR6, CYB561, CYB561D1, CYB5A, CYFIP2, CYGB, CYP17A1, CYP2B6, CYP2S1, CYP4B1, CYRIB, CYTH4, CYTIP, DAPP1, DBI, DBNDD1, DCAKD, DCLK1, DDI1, DECR1, DEF6, DENND1C, DENND2B, DENND2D, DES, DFFB, DGAT2, DGKA, DHFR, DHRS4, DHRS7C, DHRS9, DISC1, DLGAP5, DLK2, DMBT1, DNAAF1, DNAAF3, DNAH9, DNHD1, DOCK4, DOCK8, DOK2, DOLK, DRC1, DRD2, DRP2, DTX2, DTX3L, DUSP2, DUSP26, DUSP6, DUSP9, DYNC1I1, E2F8, ECHS1, EDNRA, EFEMP2, EGR3, ELOVL5, ELOVL6, EML4, EMP1, EMP2, ENTPD1, EPDR1, EPHB1, EPSTI1, ERAP1, ERN1, ESPL1, ETFBKMT, ETV1, EVI2A, EVI2B, EXOC3L2, EXTL1, EYA2, EZH2, F12, F13A1, F2, F5, FABP4, FABP5, FAIM2, FAM107B, FAM131B, FAM216A, FAM78A, FANCA, FASN, FAT3, FBLN7, FBN2, FBP2, FBXO42, FBXO45, FCER1G, FCGR1A, FCGR2C, FCGR3A, FCHO1, FCRL1, FDX2, FERMT3, FES, FGD2, FGD3, FGD4, FGF1, FGF16, FGR, FILIP1, FITM1, FKBP15, FLI1, FLRT3, FLT3, FNBP1, FNBP4, FNDC1, FNDC8, FOLR2, FOS, FOSB, FOXM1, FRMD4B, FSCN3, FST, FUT8, FUZ, FYB1, G6PD, GAB2, GABRB1, GABRE, GALNT15, GALNT3, GAPDHS, GAR1, GARIN1A, GARIN2, GARIN5A, GASK1B, GBP4, GBP5, GBP7, GCAT, GCLC, GDA, GDPD5, GFRA1, GFUS, GGCT, GGT5, GIMAP4, GIMAP5, GIMAP6, GIMAP7, GIMAP8, GLI2, GLIPR1, GLYAT, GMFG, GMIP, GNA15, GNAL, GNLY, GPAM, GPC4, GPD1, GPR162, GPR171, GPR183, GPR35, GPR65, GPRC5D, GPT2, GRAMD1C, GRAP2, GRIA4, GRIN2D, GRIP2, GRK3, GRM8, GSDMD, GSDME, GSG1, GSS, GSTA2, GSTA3, GSTT1, GTF2H2, GTF3A, GTSF1, GUCY1A1, GZMB, GZMH, GZMM, HABP4, HACD4, HAPLN3, HAVCR2, HBB, HBEGF, HCAR1, HCAR3, HCK, HCLS1, HCST, HDGFL1, HELB, HES1, HFE, HGF, HHATL, HHEX, HIF3A, HJURP, HK3, HLA-DMA, HLA-DOA, HMCN2, HMGA1, HMGB4, HOGA1, HOXC5, HP, HPS3, HRC, HSD17B12, HSPA2, HSPB3, HSPB9, HSPBAP1, HTR2A, HTR7, HYOU1, ICOSLG, IDI1, IDO1, IFFO1, IFI16, IFI6, IFIH1, IFIT2, IFNAR1, IGFALS, IGFLR1, IGLL1, IGLON5, IGSF10, IGSF6, IKBKE, IKZF1, IKZF3, IL10RA, IL12RB1, IL18BP, IL18R1, IL1RN, IL21R, IL2RG, IL32, IL33, IL36R, IL6R, IL7R, INCENP, INHBB, INPP5D, INSIG1, IPCEF1, IQCF1, IQCK, IQGAP3, IRAG2, IRF1, IRF4, IRF5, IRF8, IRGC, IRX3, ISLR2, ITGA10, ITGA4, ITGA9, ITGAD, ITGAL, ITGB2, ITGB7, ITIH4, ITK, IVNS1ABP, IZUMO4, JAK3, JAML, JARID2, JCHAIN, JMJD7, JSRP1, JUN, KASH5, KCNA6, KCNAB2, KCNB1, KCNE3, KCNIP2, KCNK12, KCNK17, KCNK2, KCNK5, KCNQ5, KCNT1, KCTD8, KERA, KHDRBS3, KIF11, KIF15, KIF17, KIF18B, KIF1A, KIF20A, KIF22, KIF4A, KIFC1, KIT, KLF11, KLHL10, KLHL25, KLHL29, KLHL3, KLHL32, KLHL33, KLHL40, KLHL41, KLHL6, KLK1, KNTC1, KRABD2, KRABD3, KRT18, KRT19, KRT7, KRT8, KYNU, LAMP3, LAPTM5, LAT, LCA5L, LCK, LCP1, LCP2, LDLR, LELP1, LEMD1, LENG8, LGALS2, LGALS7, LGALS9, LHCGR, LIME1, LIN7A, LIPA, LMNB1, LMO2, LMOD2, LMX1A, LOXL1, LPCAT2, LPIN1, LPL, LPXN, LRATD1, LRRC18, LRRC23, LRRC25, LRRC46, LRRC8B, LRRC8C, LRRN1, LSS, LST1, LY6E, LY86, LY9, LYL1, LYN, LYPD4, LYZ, MAB21L2, MAFB, MAGIX, MAP3K1, MAP3K14, MAP4K1, MAPK15, MARCKS, MASP1, MATK, MBNL3, MBP, MCAM, MCHR1, MEGF6, MERTK, MEST, MFAP4, MFSD2A, MILR1, MKI67, MME, MMP15, MMP19, MMP23B, MMP25, MMP3, MPEG1, MPP2, MPZ, MR1, MRGPRF, MS4A13, MS4A8, MSANTD3, MSMO1, MSR1, MST1, MST1R, MSTN, MSTO1, MT1A, MTSS1, MUSTN1, MVD, MX2, MXD3, MYBPC1, MYCL, MYF5, MYH1, MYH3, MYH6, MYH7, MYL2, MYL3, MYL6B, MYO10, MYO1F, MYO1G, MYO7A, MYOM1, MYOM3, MYOT, MYOZ2, MZB1, NAAA, NAGLU, NAIP, NAPB, NAPSA, NAT14, NBEAL2, NCAPD2, NCAPH, NCF1, NCF2, NCF4, NCKAP1L, NCR3LG1, NDRG4, NECTIN1, NEMP2, NEURL1, NFAM1, NFATC2, NFE2L3, NFIA, NGEF, NIBAN1, NINJ2, NIPAL2, NKD2, NKG7, NLE1, NLRC4, NLRC5, NLRP1, NLRP12, NLRP3, NMNAT2, NMRK2, NNAT, NOBOX, NOD2, NOL6, NPAS2, NPL, NPM3, NPTX1, NRAP, NRIP2, NRK, NRP2, NRROS, NT5C1B, NTHL1, NTM, NTRK2, NUP210, NXPE3, NXPH3, NXPH4, OAF, OAS2, OASL, OAZ3, OBSCN, ODC1, ODF1, ODF4, OGT, OLFML3, OLR1, OOEP, OPRD1, OSBP2, OSM, OSR1, OSTN, OTUD1, OXCT1, P2RX1, P2RX6, P2RX7, P2RY11, P2RY12, P2RY13, P2RY6, P3H2, P3H4, P4HA2, PADI2, PAGR1, PAK1, PAPLN, PAPPA, PARP14, PARVG, PAX8, PCDHB14, PCDHGA10, PCED1B, PCK1, PCLAF, PCOLCE, PCYT1B, PCYT2, PDCD1LG2, PDE10A, PDE4C, PDE4D, PDE7B, PDK4, PEMT, PER2, PFKFB3, PGLYRP2, PGP, PGS1, PHLDA1, PHLDA2, PHYHIPL, PIGO, PIK3AP1, PIK3CD, PIK3CG, PIK3R5, PIK3R6, PILRA, PINX1, PIPOX, PKD2L1, PKNOX2, PLAAT1, PLAC8, PLAUR, PLCB2, PLD5, PLEK, PLEKHB1, PLEKHG4, PLK1, PLN, PLXDC1, PMF1, PMVK, PNO1, PODXL2, POMGNT2, POSTN, PPIF, PPIL4, PPP1R36, PPP1R3B, PPP2R2B, PPP2R2C, PRAM1, PRDM16, PRDM6, PRF1, PRKACB, PRKCB, PRKCD, PRKCQ, PRKX, PRM1, PRMT5, PRND, PRPSAP1, PRR11, PRR30, PRR5L, PRRG2, PRSS35, PRSS37, PRSS58, PRUNE2, PSD4, PSMB8, PSMB9, PSTK, PSTPIP1, PTAFR, PTGER1, PTGER4, PTPN6, PTPRC, PTPRE, PTPRO, PTPRQ, PTX3, PTX4, PVALB, PVRIG, PYCARD, PYCR1, PYROXD2, RAB20, RAB27B, RAB37, RAB3IP, RABGAP1L, RAC2, RAET1E, RAMP2, RAP1GAP, RAPSN, RARRES1, RASAL3, RASGEF1B, RASGRP1, RASGRP4, RASSF4, RBL1, RBM47, RBP1, RCAN2, RCSD1, REEP2, RETREG3, RGL1, RGR, RGS1, RGS10, RGS14, RGS18, RGS19, RGS2, RGS6, RGS7, RGS9, RHBDF2, RHOF, RHOH, RINL, RIPK3, RIPOR2, RNASE6, ROPN1, ROPN1L, ROR2, RPGRIP1, RPL3L, RPRM, RPS25, RPS26, RPS27L, RPS6KA1, RRAD, RRM2, RUBCN, RUNX1, RUNX2, S100A5, S100A8, S100A9, S1PR4, SAA2, SAMD9, SAMHD1, SAMSN1, SASH3, SAT1, SAXO4, SCAMP5, SCG5, SCML4, SCN4B, SCUBE1, SDS, SDSL, SECTM1, SELENOT, SELENOV, SELL, SELPLG, SEMA4A, SEMA4B, SEMA4D, SERINC2, SERPINB6, SFMBT2, SFRP2, SFRP4, SGIP1, SGK2, SGSM1, SH2D1B, SH2D2A, SH3BP1, SH3BP2, SH3GL3, SHANK1, SHCBP1, SHD, SHISA2, SHOX2, SHTN1, SIGLEC14, SIK1, SIRPB1, SIT1, SKAP1, SLA, SLA2, SLAMF1, SLAMF6, SLAMF7, SLAMF8, SLAMF9, SLC11A1, SLC15A3, SLC22A23, SLC25A1, SLC25A15, SLC27A1, SLC27A3, SLC2A1, SLC2A10, SLC35G2, SLC37A1, SLC37A2, SLC37A4, SLC45A3, SLC45A4, SLC46A1, SLC46A2, SLC4A4, SLC6A15, SLC6A2, SLC6A6, SLC6A7, SLC7A7, SLC7A8, SLCO2B1, SLITRK6, SMAP2, SMCP, SMS, SNAP91, SNCG, SNRNP25, SNX10, SNX20, SOCS1, SOCS3, SORT1, SOSTDC1, SP100, SPAG4, SPAG5, SPARC, SPATA18, SPATA3, SPATC1L, SPEG, SPEM1, SPHKAP, SPI1, SPINK2, SPMAP2, SPMIP9, SPN, SPOCK1, SPOCK2, SPON2, SPP1, SPPL2C, SQLE, SRD5A1, SRM, ST3GAL1, ST3GAL5, ST3GAL6, ST6GAL1, STAC3, STAP1, STEAP4, STIM2, STING1, STK10, STK11IP, STK17B, STK4, STMN2, STON2, STRA6, STX11, STXBP2, SULF2, SULT1C4, SUSD1, SUSD3, SYBU, SYDE2, SYK, SYNC, SYNGR2, SYNJ1, SYTL4, TACC3, TACR2, TACSTD2, TAF5, TAP1, TBC1D10C, TBC1D21, TBKBP1, TBX21, TBXAS1, TCAP, TCF19, TCF23, TCP11, TEC, TECPR1, TEKT1, TENM4, TEX35, TF, TFEC, TGFB1, THBS1, THEMIS2, THPO, THRSP, THSD7A, TICRR, TIFA, TIMD4, TIPARP, TIPE2, TLR2, TLR5, TLR6, TLR7, TM6SF1, TMC6, TMC8, TMCO5A, TMEM106A, TMEM140, TMEM144, TMEM151A, TMEM156, TMEM158, TMEM236, TMEM254, TMEM33, TMEM35B, TMEM86A, TMEM98, TMT1A, TNC, TNFAIP2, TNFAIP3, TNFAIP6, TNFAIP8, TNFRSF10A, TNFRSF11A, TNFRSF11B, TNFRSF1B, TNFSF10, TNFSF13B, TNFSF8, TNMD, TNNT1, TNP1, TNRC6B, TOP2A, TOX, TPM2, TPM3, TPPP2, TPSAB1, TRAF3IP3, TRAIP, TRAPPC6A, TREM2, TREML2, TRERF1, TRIB1, TRIM31, TRIM34, TRIM5, TRMT61A, TROAP, TRPM2, TRPM6, TRPS1, TRPV2, TSACC, TSKS, TSPAN32, TSPAN33, TTC12, TTC3, TTLL10, TTR, TTYH2, TUBA1A, TUBA1C, TUBA3E, TUBA4A, TUBB2B, TXLNB, TYROBP, UBASH3B, UBD, UBE2C, UBQLN3, UCP2, UHRF1, UNC119, UNC45B, UNC93B1, UPB1, USP18, USP50, UTP23, UTP4, UTS2R, VAMP2, VAV1, VAV3, VIPR1, VNN1, VNN2, VSIG10L, VSIG4, VSTM1, VWA2, WDFY4, WDR27, WDR62, WIPF3, WNT2, XAF1, XIRP2, XPNPEP2, YBX2, YOD1, ZAP70, ZBP1, ZBTB7C, ZC3H12D, ZEB2, ZMYND15, ZNF185, ZNF266, ZNF277, ZNF385A, ZNF446, ZNF613, ZNF618, ZP3

Column: pone.0185961.s001.xls-Sheet1-Gene
Caption: genes for detecting gene expression in cells. All the primers were available on request (**S1 Table**)  Primers used for qRT-PCR validation.(XLS)  Click here for additional data file
Genes (13): AGPAT2, CPT1A, CREB3L1, DGAT2, FASN, HBEGF, LPL, MAP3K1, PAK1, PLIN1, PPARG, PRKACB, RAC2

Column: pone.0185961.s012.xlsx-Sheet-Symbol
Caption: functions of this network consisted of differentiation of adipocytes and metabolism of adipose tissue (**S12 Table**)  Detail information on the molecular networks functionally associated with adipocyte differentiation and adipose tissues metabolism identified by IPA.(XLSX)  Click here for additional data file
Genes (45): ALOX5, ARRB2, ATF3, C5AR1, CCL5, CCR1, CD2, CD38, CD4, CD74, CREB1, CXCL10, CYGB, CYP2S1, DRD2, EDNRA, ELOVL6, FCER1G, FOSB, HMGA1, HTR2A, IL1RN, INSIG1, IRF8, JUN, LDLR, MAP3K1, MAPK1, MBP, MCHR1, NCF1, OSBP2, PAK1, PLAAT1, PPARA, SLC27A1, SLCO2B1, SNCG, SPI1, SRD5A1, ST3GAL6, THBS1, TTR, VAV3, VIPR1

Column: pone.0185961.s012.xlsx-Sheet-Ensembl_Gene_symbol_--_human_Hugo_HGNC_Entrez_Gene_miRBase_mature_miRBase_stemloop
Genes (42): ALOX5, ARRB2, ATF3, C5AR1, CCL5, CCR1, CD2, CD38, CD4, CD74, CXCL10, CYGB, CYP2S1, DRD2, EDNRA, ELOVL6, FCER1G, FOSB, HMGA1, HTR2A, IL1RN, INSIG1, IRF8, JUN, LDLR, MAP3K1, MBP, MCHR1, NCF1, OSBP2, PAK1, PLAAT1, SLC27A1, SLCO2B1, SNCG, SPI1, SRD5A1, ST3GAL6, THBS1, TTR, VAV3, VIPR1
